Paper: PMC12341779
Gene lists read by software from the paper's tables and supplementary files (Rummagene). Names were converted to human gene symbols, whatever the organism studied; row order is not kept.

Column: JHA2-6-e70133.nxml-TABLE_2-Cycle
Genes (5): C2, C6, C5, C4A, C3
